Paper: PMC5478259
Source: Rummagene, which extracts columns of genes from supplementary tables. Genes are given as human symbols even where the study used another organism, and not in the table's order.

Column: main.nxml--Gene
Caption: type-specific genes for the SE, SY, TE, and TY types, respectively (Fig. 6 and **Table 6**)  SC type-specific gene variantsHSPBAP1KNTC1VIPR1-AS1COBLL1C6orf163C14orf166BACOT8NT5C1B-RDH14CC2D1ASKOR2RNF166DIAPH3TMEM176ASCN4AFAM132BPPIGSPOCK2DNM2METTL1SULT1A2TTYH1VWA2PSMA6PACSIN2LPCAT2CHD1SP4MICAL3FLNCARL5CKLC3PRG3OR4M2TNK2OR5D13MNTRP11-274B21.1SHKBP1PCDP1FAM211AMYCBPAPC1orf222
Genes (40): PSMA6 TNK2 SPOCK2 MNT KNTC1 ACOT8 PRG3 C6orf163 DNM2 ERFE RNF166 COBLL1 MICAL3 SKOR2 CHD1 LRRC74A VWA2 TMEM176A PACSIN2 SP4 PPIG TTYH1 OR5D13 KLC3 FLNC NT5C1B-RDH14 SULT1A2 SHKBP1 LRRC75A MYCBPAP DIAPH3 CFAP74 OR4M2 SCN4A METTL1 ARL5C CC2D1A CFAP221 LPCAT2 HSPBAP1
